Paper: PMC6377665
Gene lists read by software from the paper's tables and supplementary files (Rummagene). Names were converted to human gene symbols, whatever the organism studied; row order is not kept.

Column: 41398_2019_430_MOESM3_ESM.xlsx-Table_S2-Unnamed_1
Caption: at age-38. This analysis identified 143 differentially expressed probesets within 98 genes (Supplementary Table **S2**)  Supplementary Table S2
Genes (96): NUCB2, GPR68, F8, TRADD, CHST2, SLAMF1, GPR82, LGALS1, DSC2, GALM, CDKN1C, CXCR3, ITGB7, SATB1, ASGR2, NOG, SERTAD2, IL10RA, MAP2K6, DUSP4, IGSF9B, TCTN1, SLPI, SCML1, AGFG2, DHX58, IL2RA, SERPINE2, MPPED2, EVA1C, HNRNPLL, ADAMDEC1, CTTNBP2, CLEC10A, CCNG2, FXYD1, CNN3, PID1, STAB1, MGAT3, CCR4, PTGDS, TRAF1, GPR55, MAP7, LRRN3, IL32, GUCY1A1, CYB561, NPDC1, AK5, PCDH9, PFKP, KLF4, AK8, TRIM69, CTSS, P2RY6, CLDND1, FPR3, AHRR, SASH1, FBXL16, DNAH11, AIM2, HES6, IFITM1, COL4A3, GPR15, FANK1, BACH2, FUCA1, TNFAIP6, CCR10, ABTB3, ZBP1, PI16, SSBP2, GFRA2, RGL1, CD70, UNC119B, PCSK5, SSPN, ASB2, LMNA, SCN3A, CCL5, MSC, DTX1, NREP, MCOLN2, FXYD7, CRIP1, EPB41L3, COCH

Column: 41398_2019_430_MOESM5_ESM.xlsx-Table_S4-Unnamed_3
Caption: DNA methylation probes and 22 unique gene expression probesets in 14 genes (Supplementary Table **S4**)  Supplementary Table S4
Genes (13): COL4A3, BACH2, LRRN3, AK5, SSPN, COCH, CCL5, NOG, CYB561, IL32, PCDH9, MCOLN2, GPR68
